Paper: PMC11256597
Source: Rummagene, which extracts columns of genes from supplementary tables. Genes are given as human symbols even where the study used another organism, and not in the table's order.

Column: 12979_2024_452_MOESM3_ESM.xlsx-TableS2-DEG-GENE
Genes (1198): NDRG1, SLCO2A1, TGFBI, ARL4D, MBD1, ARL15, SAYSD1, COP1, PYCR3, PLCB4, SCAMP2, TSPO, PPM1L, BLNK, DAG1, PRSS23, PNKP, STMN1, MYO1E, NEDD9, RASGRP2, FAM110B, BTG3, FBXO30, NR2F2, DLL1, SMAD3, SELENOP, KRCC1, SH2D3C, B3GNT3, CERK, TWIST1, PPP1R15A, IKZF2, NOCT, PIM3, PRUNE2, ARRB1, LDLR, LCORL, SUB1, BTBD7, KANSL2, RASGRP3, FBXL17, CDC14A, MPND, UBE2J2, MBD5, CD55, LGMN, ARHGEF3, DHCR24, C1QTNF7, TMEM106B, ESM1, SORBS2, ADAMTS5, COPZ2, TSC22D3, H2AZ1, PTPRCAP, RBPJ, JUNB, HMGN3, S100A10, PARD6G, IFIT2, ST3GAL6, MKI67, WDR43, ARHGDIB, KLF4, UBC, HLX, CORO1A, ABHD16A, PXK, HAT1, LTBP4, CWC15, GLRA1, ACAP2, POLA1, BTNL9, KHSRP, CD74, WDFY1, SLC2A3, PFKFB3, KLF16, IL10RA, SACS, GK5, RANGAP1, GDF15, MAP4K2, ASAP2, GLUL, SDHC, DAAM1, PDIA5, ECE1, OIT3, RGS16, NR1D2, INHBB, BAMBI, SEMA3G, CD63, C1QTNF6, S1PR1, KCNH1, PTN, TOPORS, SYNM, PXMP4, NCF2, BMP2, OGFRL1, SLC6A6, ARIH2, PDE4B, CD36, CLK4, GBP6, ITIH5, COG4, SLC4A2, FKBP11, DCLK1, SLC16A3, ARL6IP1, MPEG1, THBD, NFKBIA, STAP2, IDI1, HTRA1, TET2, ARRDC3, RDH10, COQ2, CD52, PODXL, ANXA2, LY86, COL4A1, MLEC, ROM1, RASAL2, GNS, TOR1AIP1, NUDT4, HS6ST2, HMGB2, NUCKS1, PLA2G7, ITPRID2, BANK1, EFNA1, GPRASP1, COL4A2, ABLIM1, THRSP, UBP1, PIP4K2B, PRDM16, ANXA3, RHOC, EMSY, SNX10, ASRGL1, CDK14, PPP1R10, ZFP36L2, RHOB, GBP3, NUBP1, GZF1, SPIC, NPB, LSMEM1, CXCL1, ITGA9, FGFR3, LMF2, AZIN1, WBP11, AVPI1, TMEM176A, APLNR, IER2, RASD1, RPL36AL, CNN2, SERPINB9, BTG1, EIF6, TLE2, TMEM263, BASP1, RSAD2, CDKN1C, IMPDH1, FILIP1, KCNJ8, S100A1, STARD4, MARVELD1, PRDX6, LRG1, LTC4S, XDH, PKIG, LCP1, TOB1, HELLS, SMC1A, IER3, RAC2, PDCD4, SEPTIN11, VRK1, DUSP1, PLTP, IGFBP3, CDC34, JAG2, TTYH2, SMAD6, CDKN2C, ACKR4, STMN2, CFAP20, GJA4, MAP3K12, SMAD7, FOS, CLDN5, FMNL2, CDC42EP2, MARCKSL1, SSR4, INSIG1, SNX18, XRN1, CTSS, DOK3, POM121, LPAR6, TBX3, CDADC1, CDK17, DIS3L2, PANK2, SLC12A9, CD274, ARHGAP18, TXK, PPP6R1, TGM2, MECOM, STK32C, DMXL2, FRMD4A, ATP5IF1, HEG1, DNM3, TST, PARVB, KLF2, SCMH1, CSGALNACT1, MAGED1, TMPO, PLP2, TSPAN15, SLC38A1, TMEM33, CHIC2, VBP1, ADAMTS9, DBNDD2, CCND3, SLC25A5, KCTD12, ATP6V1A, TRIB1, ACOT9, ARID5A, ENPP2, KLF9, DIAPH1, SEC11C, PSMD14, F8, LRRC32, ZBP1, TMEM215, TRPV4, RCSD1, SOWAHC, CSNK2B, AXL, CDH6, APOE, ADGRG3, PPM1M, SIN3A, UXS1, NES, TPT1, ADGRL4, CREG1, CCDC9B, FLNA, VIM, HECA, ALDH1A1, KANK2, ARFGAP3, MAD2L1, TUBB6, MAN2A2, GPR34, ADAM15, SERPING1, TDP2, PLCB1, PPP1R14B, RPL12, ST6GALNAC2, IRF2BP1, GSTO1, NOS1AP, GSR, GDPD5, LIMA1, AFAP1L2, MCAM, MCC, NTS, ZCCHC9, COTL1, PPIC, SYT15, TUBA1B, DUSP6, CDC42EP4, PCDH9, H2AC25, ATF7IP, ABCC4, RALGPS2, NFU1, DNTTIP2, CD69, CLEC4G, PGLYRP1, STRN4, TMEM184B, DDX24, MIER3, FJX1, ETFDH, NPL, IMPA1, CLEC14A, FXYD5, ETS1, CCN1, GJC1, MRPL32, NEK2, ESD, SOAT1, KNOP1, ETFA, FBXW5, FXR1, CRYZL1, TIMD4, FAM241A, PAFAH1B2, CALML4, PRRC2B, MAFK, IFIT3, SPECC1, PIGT, HEY1, CSF1, ACSL5, COMMD8, CTSB, SLC16A1, ID2, ADAMTS1, GAPDH, NDUFV1, INO80, EZR, PKDCC, ALS2CL, IRGM, PSEN1, KHDRBS3, TUBB4B, ID3, ME1, IPO7, CASP3, DONSON, NAV3, ANKRD44, TUBB2A, EPHX1, MET, HMBS, RNF19B, PRDX3, CTSD, SNRNP200, DNMT1, ANP32B, TGFBRAP1, LGALS1, JMJD6, SPN, ACTG1, NR4A1, SYT11, SLC1A5, PGM2L1, ANKRD33B, GASK1B, BIRC3, ZNF260, RBM3, INTS6, GARNL3, NR4A2, ASPM, ATP6V0E1, ANAPC5, ASH2L, PIM1, EFNA2, LRP1, PCF11, PMP22, GADD45B, CCDC88C, GBP5, PSAP, SMPDL3A, FDXR, SEMA6D, PXDN, TIMP1, RAB5IF, ATP13A3, HMGCS1, POLR2K, SLFN5, RPL32, CMPK2, IFIT1, CHP2, SCAF1, NLRP3, MEPCE, BIN2, GJA1, H2AJ, ARHGAP15, TFPI, HSPA5, GPM6B, CCNC, CTDSP2, VWF, PCNA, LDHA, HOXA5, GEM, ACOD1, MAST4, PBX3, FOSB, EBPL, RPL13, IVNS1ABP, LGALS9, JAM3, INPPL1, YES1, DEPP1, MXRA8, DCAF13, STXBP3, PPTC7, ACOX1, PHF10, NSUN2, CST3, DNAJB1, PLSCR2, SELENOH, IFRD1, FCGR2B, GFPT1, BOK, GATM, SEMA3C, NFKBID, AFAP1L1, APAF1, SLC45A4, MSMP, CYTH3, TNIP3, DENND4A, HSPD1, DBI, TENT5A, FDPS, IDH3G, CDKN1A, REL, BRAF, ELF1, CIAO2B, SEC61B, IL1B, FKBP2, NIBAN1, ACACB, LY6S, MALL, CD14, SERPINE2, CENPW, RGS4, TPM2, AFF1, EIF4E, TIMP3, CALD1, MTFR1L, MEGF9, SLC30A9, USP36, EPHA4, CDK6, MAPKAPK2, MGST1, ABCG1, FBLN5, AKAP12, CYTH4, CLIC5, GPSM3, CDH4, PRDM1, FGFR1, EGR3, SH3GL3, PRND, EPS8, ERC1, SCOC, NCKAP1L, ADAMTS4, CEBPB, PDLIM7, CCDC34, SELENOI, EMB, TM4SF1, JPT1, CDC42EP3, CXCL9, MAFB, ISG15, POLR3GL, GOLGA1, ARL4C, DDX27, PLPP1, PLAC8, UBD, EMP1, MAFF, PUF60, MTHFR, CEP120, ARIH1, CCN3, MRPL20, POFUT1, RAP2B, TRIM24, SP140, NR4A3, BUB3, TIPE1, FNTA, HNRNPUL2, ARID5B, ARL2BP, CEP68, SH3BGRL3, PDCD2, CARNMT1, SYNJ2BP, EMILIN1, DNAJB14, GCC2, NUP155, GOLGA5, LMCD1, CRLF3, TNIK, SEMA4C, DNAJC11, IER5, CUL4B, ADGRE5, EML1, DAPK2, SPATA13, CKB, TNFAIP2, PCP4L1, SLC31A2, SEMA4B, EBF1, MCM4, SCARB1, LBH, DHRS13, EGR1, HMGN5, IFI44, KDR, FBXL7, STK17B, TMSB10, CEP192, SLC35A3, ICAM2, C3, FTH1, KLHDC8A, NAV2, NNMT, ARHGEF5, GRAMD1A, MEIS2, TNF, LRRC8B, RAPGEF1, COL5A2, HSPH1, VCL, GBP7, MINDY1, SUMO3, CBLB, CYCS, FKBP4, AEBP1, LSM14A, TMSB4X, RPS27A, BAZ1A, HSPB1, FBXO33, DNASE1L3, FLT1, CRISPLD1, MARCKS, OSTC, SAMSN1, PLK2, BAG4, COL18A1, MED11, VEGFA, SGK1, HSPG2, QRICH1, ZW10, RRAD, ST18, PLPP3, TMX4, HERPUD1, SDC4, ALAS1, CSRP1, PTMA, FNIP1, ALYREF, CIC, ID1, GPR4, S100A6, LYL1, TNFAIP3, H1-4, PDE3B, CYSTM1, ENY2, SPRED1, SSR2, TRAF1, DSTN, PLD3, ST6GALNAC3, MAPK6, TARS1, IGF1R, SMTN, GABPB2, FRY, SLC12A2, TGFB2, ZC3H12A, BGN, TMBIM1, SOX11, MXD1, CCRL2, NUPR1, GOLGA2, GAS6, TENT5C, SSBP2, ICAM1, SLC8A1, ACER3, CYLD, SPARC, UACA, MT-ND6, MSMO1, TIPARP, PITPNC1, SDF2L1, CTSH, TRPM2, COBLL1, ANKRD50, SLC20A1, NPM1, IER5L, CHKA, NFKBIZ, CXCL10, OSGIN1, SLC7A1, TDG, MCM6, ACTB, ALG5, HSPE1, TENT4A, RTP4, GSTM1, N4BP3, SHROOM2, BLVRA, ELN, HSP90AB1, PLOD1, NREP, H2AC8, LBP, DDIT4, MYO1B, MMP16, TBXAS1, TUBA1C, ATF3, PRNP, VMP1, RUFY1, MSX1, ERLIN2, RBPMS2, MMRN1, KDM6A, NBL1, WNT2, LAMA5, TMCC3, PDZD2, FITM1, ADPRH, TGIF1, ACVRL1, DDX10, GPIHBP1, CGNL1, MYNN, ADGRG6, TESC, CDC42EP5, CDT1, H4C9, NDST1, SYCE2, DELE1, CKAP4, RPS2, GBP2, MGLL, CAVIN2, GATA6, FCER1G, EMCN, LCN2, H2AX, SURF4, ECM1, JUN, CFB, NCAPD2, NEDD4L, PRR12, LAP3, POLA2, RAMP3, DOCK10, FAM107B, SMCO4, CYBB, UBE2S, FXYD6, GCNT2, PRXL2B, CORO2A, RELB, PCBD2, SNAI1, USP32, RGL1, EOGT, PALMD, PROCR, ABCC9, GTF3C1, MAT2B, MAN2B1, CMC2, ADRB1, GIMAP4, ATAD2, RFLNB, ZFP36, CCDC124, REV3L, MED30, KHDRBS1, TCIM, GCN1, SKIL, IRX3, HYPK, ROMO1, DIPK1A, DHX58, AHNAK, GOT1, NUDC, TNFAIP8, FBN1, FABP4, VCAM1, EEA1, APRT, MYCT1, PCNX1, PHLDB2, MED24, SRM, ENC1, VDAC3, TSC22D2, GATA2, MFSD11, PIEZO2, H3-3B, POP4, FXYD1, RBMX, FECH, AHCYL1, LAT2, COMMD6, SNX17, TACC3, MALT1, CD82, HJURP, NUF2, TIMM13, TMEM252, MFSD6, PALLD, TADA3, PDGFA, HSPA8, CLEC12A, BTG2, CXCL12, CLP1, EDNRB, SOX13, AKT3, CAPRIN2, PPP3CB, VEGFC, CLTB, CPEB2, UNC119, LTB, TUBB, SOX4, PDIA6, CNRIP1, RAN, PXDC1, MICU3, SMIM26, LIG1, CEBPD, HBEGF, GADD45G, TMOD2, CD24, CSPP1, TOX2, KPNB1, TSPAN13, NRP2, PRR5L, NR2F6, SELE, ITM2A, G0S2, CITED2, FBXL18, IFITM1, ANXA1, ENPP6, NOVA2, CHM, SEMA7A, FOSL2, SELP, TALDO1, PCOLCE, MRC1, FTL, YKT6, ATAD3A, SAMD12, TRMT10A, ACTN1, LMNA, RNASE4, IRF7, ZNF318, AP3S1, HSPA1A, AQP1, LAS1L, DHX40, EEPD1, CASP4, CEACAM1, ADM, SOX17, MAP1B, MICAL3, PHLDA1, DNAJB4, HSPA1B, FADS2, KLF6, ETFB, TRAPPC1, RBFOX2, MFNG, MID1IP1, RPSA, SRXN1, NOP58, SOX7, TBC1D1, MYO6, JCHAIN, PTP4A3, HMOX1, CD300LG, BST2, SAMTOR, GDA, VPS26B, UHRF2, P2RY2, FBLN2, MANF, SDHAF1, HPGD, ALOX12, RASGEF1A, OLFML2A, DDIT4L, RAD50, TSHZ2, TNFRSF12A, ZYX, EFNB2, TXNRD1, CHCHD10, RBP1, YJU2, BACH1, ITGB3BP, ST8SIA4, LPCAT2, MCFD2, PRKACB, SRP72, ANAPC11, NSMAF, NABP1, UBE2Q2, BHLHE40, SAT1, UBE2E2, RMND1, CSRNP1, EIF5A, XPO4, IRF9, CCDC184, CSF2RB, RB1, DCBLD1, GALNT2, VDAC1, IRAG2, THBS1, FAM124A, TPI1, CYB5R4, RUSC2, CCND1, MCM7, SEMA3A, MRPL3, SF3B6, TNS2, CH25H, DAB2, TSPAN7, PLAUR, BCR, UNC50, UBR1, PLEK, SATB1, TFPT, PIP5K1A, BCL2, RPLP0, NCAPH2, BMI1, PTPN6, ST3GAL1, ITGA1, MLF1, TSPAN5, HDAC5, RILPL2, STK38, STAR, CMIP, TJP1, TEK, PMAIP1, FABP5, CSF1R, ODC1, ANKRD2, ST6GALNAC4, PLXNB1, NOTCH4, NHERF2, IFRD2, SPRY1, APOLD1, USP24, CRHR1, SLC39A1, TMEM245, CETN3, HDGF, SOCS3, SETD7, CD44, CRIP1, CELA1, DIMT1, RIPOR2, SRGN, DENND2B, TMED4, MCM3, CHST7, ABI3BP, INSR, DLL4, HOXB2, CCND2, CCBE1, STC1, PLK3, RGS2, GNL3, F10, ACKR3, MAL, RPS7, DUSP5, SOCS1, FLRT2, ARL4A, RXYLT1, AKAP9, SH2B1, COL13A1, MB21D2, DBP, RGS1, AKAP13, FOXO1, TOMM5, RGS10, GPX1, AMER1, RORA, KIF3A, CXCL2, PDE2A, C1GALT1, RND1, BIRC2, PARD3, GRB10, DEPTOR, NEURL3, CCN2, H2AZ2, STAM2, IRF8, HCLS1, SF3A3, ACKR2, SEC14L1, PLEKHA6, WIPF1, MGME1, ANGPTL4, SETD2, ITGA2, CLEC1A, MTSS2, ESF1, GMFG, NF2, NRP1, LYVE1, PHACTR2, SNCG, EDN1, MIDEAS, IFI30, HDAC4, PSMF1, GRIN2C
